Paper: PMC11377178
Gene lists read by software from the paper's tables and supplementary files (Rummagene). Names were converted to human gene symbols, whatever the organism studied; row order is not kept.

Column: JCMM-28-e70045-s001.pdf-21-Y_RNA
Genes (6): SAMM50, WWP2, TCF7L2, FTO, NFAT5, PNPLA3

Column: JCMM-28-e70045-s001.pdf-94-Unnamed_9
Genes (8): CDSN, PAM, CDKAL1, PSORS1C1, MICB, PSORS1C2, FBXW7, SSR1

Column: JCMM-28-e70045-s001.pdf-98-Unnamed_9
Genes (8): PPARG, GCKR, FTO, MTNR1B, PRC1, TCF7L2, CDKAL1, IGF2BP2

Column: JCMM-28-e70045-s001.pdf-100-Unnamed_9
Genes (9): SNX17, ZNF513, PPM1G, KRTCAP3, EIF2B4, GTF3C2, NRBP1, FNDC4, IFT172

Column: JCMM-28-e70045-s001.pdf-105-Unnamed_9
Genes (9): SLC22A3, SLC17A3, CDKAL1, SLC17A4, BCL7B, SCGN, BAZ1B, LTA, SLC17A1

Column: JCMM-28-e70045-s001.pdf-107-Unnamed_9
Genes (9): SAMM50, NFAT5, MLXIPL, NQO1, WWP2, IDE, TCF7L2, FTO, PNPLA3

Column: JCMM-28-e70045-s001.pdf-108-PARVB
Genes (9): MACF1, AP4B1, RSBN1, DCLRE1B, PTPN22, MAGI3, PHTF1, BCL2L15, VAV3

Column: JCMM-28-e70045-s001.pdf-111-HIPK1
Genes (8): TIMP4, ZFP36L2, BAZ2B, STAT4, LY75, MARCHF7, CD302, THADA

Column: JCMM-28-e70045-s001.pdf-112-Unnamed_9
Genes (10): C6orf15, CCHCR1, IGF2BP2, PDE8B, PSORS1C2, PSORS1C1, WFS1, LPP, CDKAL1, CDSN

Column: JCMM-28-e70045-s001.pdf-113-TCF19
Genes (8): POU5F1, HLA-B, LTA, NFKBIL1, ATP6V1G2, MICB, DDX39B, LST1

Column: JCMM-28-e70045-s001.pdf-114-CLIC1
Genes (9): HSPA1A, EHMT2, MSH5, SAPCD1, NEU1, CFB, HSPA1L, C2, SLC44A4

Column: JCMM-28-e70045-s001.pdf-115-Unnamed_9
Genes (9): HLA-DOB, PSMB8, ATF6B, HLA-DQB1, CFB, TAP2, TNXB, WHR1, HLA-DQA1

Column: JCMM-28-e70045-s001.pdf-116-Unnamed_9
Genes (10): PHF1, CUTA, MED23, ZBTB9, BACH2, ARG1, SYNGAP1, PSMB9, TAP1, ENPP3

Column: JCMM-28-e70045-s001.pdf-117-Unnamed_9
Genes (10): TNKS, PRAG1, ERI1, CEP43, MSRA, EPO, CLDN23, GIGYF1, DGKB, MFHAS1

Column: JCMM-28-e70045-s001.pdf-118-RP1L1
Genes (6): PINX1, BLK, XKR6, SOX7, FAM167A, MTMR9

Column: JCMM-28-e70045-s001.pdf-119-Unnamed_9
Genes (9): PLEKHA1, TCF7L2, ZMIZ1, DEFB134, GATA4, GLIS3, DEFB136, CELF1, FOXE1

Column: JCMM-28-e70045-s001.pdf-120-Unnamed_9
Genes (10): MTNR1B, MYRF, FADS2, CLEC2D, FEN1, TMEM258, FADS1, FCHSD2, ARAP1, STARD10

Column: JCMM-28-e70045-s001.pdf-121-Unnamed_9
Genes (9): NAA25, CD69, C12orf42, ACAD10, HECTD4, BRAP, SH2B3, ATXN2, CUX2

Column: JCMM-28-e70045-s001.pdf-122-PTPN11
Genes (7): HNF1A, DHX58, OASL, SPPL3, RAB5C, STAT3, RASGRP1

Column: JCMM-28-e70045-s001.pdf-126-Unnamed_8
Genes (9): SCGN, HIBCH, CDKAL1, NTNG1, BTN2A1, WDR12, TCF7L2, WFS1, NBEAL1

Column: JCMM-28-e70045-s001.pdf-127-HIST1H2B
Genes (8): GABBR1, POU5F1, PSORS1C1, TRIM40, ZSCAN31, MUC22, HLA-C, CCHCR1

Column: JCMM-28-e70045-s001.pdf-128-Unnamed_9
Genes (10): LY6G5C, C2, HLA-B, ATP6V1G2, HSPA1L, DDX39B, NFKBIL1, ATF6B, MICA, ZBTB12

Column: JCMM-28-e70045-s001.pdf-129-Unnamed_9
Genes (10): TSBP1, HLA-DQA2, HLA-DQB1, PPT2, BTNL2, HLA-DQA1, HLA-DOB, EGFL8, HLA-DRA, TAP2

Column: JCMM-28-e70045-s001.pdf-130-Unnamed_9
Genes (10): ITPR3, ANKRD6, HLA-DPB1, HLA-DPA1, TAP2, COL11A2, HLA-DMA, RPS6KA2, CD44, PSMB9

Column: JCMM-28-e70045-s001.pdf-131-VAV3
Genes (9): SLC17A4, WDR1, STAT4, PKD2, SCGN, SLC2A9, CARMIL1, ABCG2, SLC17A1

Column: JCMM-28-e70045-s001.pdf-132-SLC17A3
Genes (6): SLC17A2, H3C3, H1-1, H4C1, HFE, TRIM38

Column: JCMM-28-e70045-s001.pdf-133-Unnamed_1
Genes (9): BTN2A1, ABT1, BTN3A2, BTN2A2, BTN3A3, HMGN4, BTN3A1, BTN1A1, ZNF322

Column: JCMM-28-e70045-s001.pdf-135-HIST1H4L
Genes (9): ZSCAN9, ZKSCAN4, PGBD1, OR2B2, ZNF165, NKAPL, ZKSCAN8, ZSCAN31, ZSCAN16

Column: JCMM-28-e70045-s001.pdf-136-ZKSCAN3
Genes (9): GPX6, TRIM27, OR11A1, ZSCAN12, OR5V1, SCAND3, OR12D3, GABBR1, UBD

Column: JCMM-28-e70045-s001.pdf-137-ZNRD1
Genes (9): TRIM39, TRIM26, TRIM31, GNL1, RPP21, TRIM15, TRIM40, RNF39, TRIM10

Column: JCMM-28-e70045-s001.pdf-138-ABCF1
Genes (9): ATAT1, PPP1R18, DDR1, GTF2H4, FLOT1, VARS2, C6orf136, TUBB, NRM

Column: JCMM-28-e70045-s001.pdf-139-SFTA2
Genes (9): C6orf15, MUC21, TCF19, CDSN, PSORS1C1, PSORS1C2, MUCL3, CCHCR1, MUC22

Column: JCMM-28-e70045-s001.pdf-140-POU5F1
Genes (8): ATP6V1G2, HLA-C, DDX39B, MICB, NFKBIL1, MICA, HLA-B, MCCD1

Column: JCMM-28-e70045-s001.pdf-141-LTA
Genes (8): LY6G5C, LY6G5B, LST1, PRRC2A, APOM, CSNK2B, NCR3, BAG6

Column: JCMM-28-e70045-s001.pdf-142-ABHD16A
Genes (7): LY6G6F, SAPCD1, VWA7, DDAH2, VARS1, MSH5, CLIC1

Column: JCMM-28-e70045-s001.pdf-143-LSM2
Genes (7): ATF6B, C2, CFB, TNXB, HSPA1L, WHR1, SLC44A4

Column: JCMM-28-e70045-s001.pdf-144-PPT2
Genes (9): HLA-DQA1, HLA-DRB5, HLA-DRB1, HLA-DQB1, HLA-DRA, EGFL8, BTNL2, TAP2, TSBP1

Column: JCMM-28-e70045-s001.pdf-145-TAP2
Genes (9): RPS18, HLA-DPA1, WDR46, HLA-DMB, VPS52, ZBTB22, TAPBP, HLA-DPB1, B3GALT4

Column: JCMM-28-e70045-s001.pdf-146-DAXX
Genes (8): BACH2, PHF1, RNASET2, SYNGAP1, RPS6KA4, KIFC1, ZBTB9, CUTA

Column: JCMM-28-e70045-s001.pdf-147-SLC22A11
Genes (8): SLC22A12, ERBB3, ATXN2, CUX2, PHETA1, SH2B3, ACAD10, BRAP

Column: JCMM-28-e70045-s001.pdf-148-Unnamed_1
Genes (9): TMEM116, TRAFD1, MAPKAPK5, PTPN11, NAA25, RPH3A, ALDH2, RPL6, HECTD4

Column: JCMM-28-e70045-s001.pdf-149-MLXIP
Genes (8): PHTF1, CAPZB, PTPN22, INSR, TICAM1, MAGI3, ACAP1, RSBN1

Column: JCMM-28-e70045-s001.pdf-150-BCL2L15
Genes (7): STAT4, DCLRE1B, TPO, FAP, FCRL3, IFIH1, AP4B1

Column: JCMM-28-e70045-s001.pdf-151-CD28
Genes (7): PDE8B, SLC17A1, IRF4, SLC17A2, LPP, SLC17A3, ICOS

Column: JCMM-28-e70045-s001.pdf-152-TRIM38
Genes (6): BTN2A1, ZNF391, BTN3A2, HFE, ZNF322, POM121L2

Column: JCMM-28-e70045-s001.pdf-153-ZNF184
Genes (6): ZKSCAN8, ZKSCAN4, ZSCAN31, ZKSCAN3, ZSCAN9, PGBD1

Column: JCMM-28-e70045-s001.pdf-154-GPX6
Genes (7): OR2H2, GABBR1, SCAND3, TRIM31, TRIM15, HLA-A, HLA-F

Column: JCMM-28-e70045-s001.pdf-155-TRIM26
Genes (7): VARS2, DDR1, C6orf15, GTF2H4, MUCL3, FLOT1, MUC22

Column: JCMM-28-e70045-s001.pdf-156-PSORS1C1
Genes (6): CDSN, POU5F1, TCF19, PSORS1C2, HLA-C, CCHCR1

Column: JCMM-28-e70045-s001.pdf-157-HLA-B
Genes (7): MICB, ATP6V1G2, DDX39B, NFKBIL1, MICA, LTA, PRRC2A

Column: JCMM-28-e70045-s001.pdf-159-HSPA1L
Genes (6): CFB, TNXB, HSPA1A, EHMT2, WHR1, C2

Column: JCMM-28-e70045-s001.pdf-160-ATF6B
Genes (7): EGFL8, AGPAT1, HLA-DRB5, TSBP1, RNF5, NOTCH4, HLA-DRA

Column: JCMM-28-e70045-s001.pdf-161-HLA-DRB1
Genes (6): HLA-DQB2, HLA-DOB, PSMB9, HLA-DQB1, TAP2, HLA-DQA1

Column: JCMM-28-e70045-s001.pdf-162-TAP1
Genes (6): BACH2, HLA-DMB, HLA-DMA, HLA-DPA1, HLA-DPB1, RNASET2

Column: JCMM-28-e70045-s001.pdf-163-FGFR1OP
Genes (7): ARID5B, IL2RA, CUX2, RTKN2, PHETA1, CCN4, SH2B3

Column: JCMM-28-e70045-s001.pdf-164-ATXN2
Genes (7): HECTD4, CEP128, TSHR, ALDH2, RASGRP1, PTPN11, BRAP
